Source: Rummagene, which extracts columns of genes from supplementary tables. Genes are given as human symbols even where the study used another organism, and not in the table's order.

Genes (6): CNP, ENO2, GAPDH, GFAP, GRM1, NEFM
Column: scrt134.nxml--Gene
Caption: TESR2 medium (Stemcell Technology, Vancouver, BC, Canada). Subsequently, iPSC colonies were treated with dispase (**1**)  Primers for RT-PCRNestinβIII-tubulinNFMNSENeuNGRM1NR1-1CNPaseGFAPGAPDH

Paper: PMC3580434
